Gene lists read by software from the paper's tables and supplementary files (Rummagene). Names were converted to human gene symbols, whatever the organism studied; row order is not kept.

Genes (5): BRD2 PLOD1 SHBG SULT2A1 TBXT
Column: 41598_2022_Article_15429.nxml--Log10_AMH; 41598_2022_Article_15429.nxml--Unnamed_0
Caption: Table **5**  Linear regression analysis of sexual hormones in relation with log10AMH in participants (n = 177)B ± SEFSHLHE2TDHEASSHBG

Paper: PMC9283385
